Paper: PMC7419295
Gene lists read by software from the paper's tables and supplementary files (Rummagene). Names were converted to human gene symbols, whatever the organism studied; row order is not kept.

Column: 41598_2020_Article_70393.nxml--Gene
Caption: to be significantly enriched in our dataset with a Wilcox p-value of 2.26 × **1**  List of the membrane proteins suggested as potential breast cancer biomarkersFN1EPB41L3TFRCGPC1FLNAGLUT-1ROBO1ADAM10STX12OCLNCADM1SLC39A6NOTCH2CDH2ABCC1
Genes (15): ABCC1 ADAM10 CADM1 CDH2 EPB41L3 FLNA FN1 GPC1 NOTCH2 OCLN ROBO1 SLC2A1 SLC39A6 STX12 TFRC
